Source: Rummagene, which extracts columns of genes from supplementary tables. Genes are given as human symbols even where the study used another organism, and not in the table's order.

Genes (14): BBS9, C12orf57, C2, C3, C4A, C5, C6, C7, C9, NUCLEOLIN, PLAC8, POLR3H, SUPT20H, TBL1XR1
Column: pone.0359427.s002.docx-0-Indicators_2; pone.0359427.s007.docx-0-Code; pone.0359427.s009.docx-0-Unnamed_0; pone.0359427.s010.docx-0-Unnamed_0

Paper: PMC13630315
